Paper: PMC5487293
Source: Rummagene, which extracts columns of genes from supplementary tables. Genes are given as human symbols even where the study used another organism, and not in the table's order.

Column: v1.xml-Table_2-Gene_symbol
Genes (23): ACHE, ADORA2A, CACNA1B, CACNA1C, CACNA1F, CACNA1G, CACNA1H, DRD2, DRD3, GRIA1, GRIA2, GRIA3, GRIA4, GRIN1, GRIN2A, GRIN2B, GRIN2C, GRIN2D, GRIN3A, GRIN3B, GRM5, MAOB, PPARG
